Paper: PMC11666192
Gene lists read by software from the paper's tables and supplementary files (Rummagene). Names were converted to human gene symbols, whatever the organism studied; row order is not kept.

Column: medi-103-e41028.nxml-Table_3-Disease
Genes (15): CD40LG, CFTR, CRP, EGFR, ETHE1, HLA-B, IL10, IL2RA, IL6, LTA, MIF, SI, TGFB1, TNF, TNFRSF1A

Column: medi-103-e41028.nxml-Table_3-Association_score
Genes (16): ACE, ALB, CHGA, CNR1, DRD2, IL6, KNG1, NEU1, POLG, RYR1, SLC4A1, TAC1, TACR1, TNF, TYMP, VEGFA
